Paper: PMC12491182
Gene lists read by software from the paper's tables and supplementary files (Rummagene). Names were converted to human gene symbols, whatever the organism studied; row order is not kept.

Column: DataSheet4.xlsx-list_of_4B-Table_S4_The_genes_differentially_expressed_between_COPD_patients_with_stage_2-4_compared_with_stage_1_and_their_enriched_pathways
Genes (314): IL23A, TTC39A, MRGPRE, CFAP45, PLIN4, CLDN9, SPAG6, WFDC1, CCDC152, CA12, IL18RAP, SDK1, SHF, GZMH, MAPK10, RELL1, VSIG4, MUC16, USP18, BCL3, GOLGA8K, TNFRSF12A, FRMPD3, ASPH, KLRK1, INSL3, FOXC1, CLEC4E, LCN8, IKZF2, TMIGD3, SCD5, LSMEM2, TPST1, PODN, APOBEC3A, TEK, MMP25, PALLD, ERI2, SLC4A4, IFIT1B, DHDH, FGFBP2, HS3ST3B1, PLSCR1, BCL2L14, CD200R1, CLEC12A, EDARADD, ZNF322, COL4A3, H3C10, IFITM3, ZNF107, PFKFB3, ERBB2, OSBP2, CYSTM1, CACNA2D2, IL17RB, EHHADH, PHC2, SLC5A9, NFKBIA, DACT1, SOCS3, KLRC2, OLFM2, ZNF470, ZNF552, LGI2, TUFT1, TNFAIP3, INHBB, C1orf226, HSD17B13, ADAMTS5, STYK1, CXCL3, RNASE1, ANKRD35, BCAM, AMACR, FCGR1A, BMP2, XCL2, SFRP2, IGFBP3, ST8SIA6, IFT56, LOXL1, ACSL1, H2BC5, C4BPB, DLG5, FAM13A, RCVRN, CDHR1, ERLIN1, GZMB, DOCK6, LHFPL5, ALOX5AP, CNTNAP3B, SPAG17, CYP46A1, CYB5R2, LRRN3, ZNF879, CA6, C4orf50, IRS2, IRAK3, ANKRD22, RNF175, LAMP3, SOFU1, PXYLP1, C5orf47, KLRC4-KLRK1, DRC10, PELI1, IFI44, TRPC3, MACIR, RAI14, NCR3, ECHDC3, ADGRG5, GRB10, NCR3LG1, ACBD7, COL4A4, ETS2, ARMC12, C1QB, ZNF230, LPL, H2AC8, RSPH14, MEIS1, GALNT14, HBD, SFRP1, XYLB, SMIM11, ASPRV1, CFAP276, TMEM253, ABCB11, OAS2, PLAAT1, DGKK, BBS12, GPR15, RAP1GAP, KCNJ2, NLRP6, TGFBR3, CPAMD8, RGS9, SLC11A1, IER3, BCAR3, CD160, APBA1, CSNK1A1L, TMEM119, LGI4, MUC1, DMRTC2, SYN2, LY6E, ZDHHC19, TLR3, ENTPD2, IL1R1, CLEC18C, ANXA3, CX3CR1, PANK1, PGLYRP1, DTHD1, OR2B6, SGCD, GRK7, ADGRB2, ZNF608, CMPK2, GNG8, RSAD2, PER1, CPXM1, PPARG, LRG1, ALOX15B, SFN, MYBL1, NSG2, C1orf21, TOB1, H2BC17, HP, FAM167B, TXNDC2, CPLANE1, SH3RF2, H4C9, GNG10, SEMA6B, ZBP1, CDK5R1, TP63, ANKRD2, ZBED6, RAB3IL1, LAX1, PPP2R2B, EPHB3, TRIM9, ANKRD61, GK3, PIK3R3, ADGRG1, ZNF2, KIAA1671, TAMALIN, HES4, KCNK7, BEAN1, CHAD, EPB41L4A, SLC22A1, GLDN, PARS2, CLEC4C, RORB, LYPD4, IRF7, RGL4, GLI3, OASL, ARHGAP24, BEND7, ADGRG3, ENPP5, SAXO5, EGR1, FLT1, VIT, EML6, CPD, C1QL3, PGCKA1, CCDC136, AGRN, HAVCR1, COLGALT2, HPN, HECW2, IFI6, EIF2AK2, COL9A2, SAMSN1, UBALD2, LGR6, ORM1, TCN2, CMKLR1, NUAK1, C1QC, ACAD11, SLA, GLIS2, CHRNA2, SAMD3, CD177, KLRG1, PXT1, ST8SIA5, FOXD2, CLNK, KLRC3, TBX21, FAM209B, MAOA, DAAM2, FASLG, CCDC194, IL1RN, TUBB4A, NUDT10, ISG15, APOBEC3B, SIGLEC6, QNG1, C1QA, CACNA1A, ST6GALNAC3, ZNF208, CNIH2, ADAMTS2, LBX2, H4C8, MGAT3, KLRC4, ARG1, OLAH, HROB, FCRL3, EOMES, SIGLEC1, RAI2
